Gene lists read by software from the paper's tables and supplementary files (Rummagene). Names were converted to human gene symbols, whatever the organism studied; row order is not kept.

Genes (1667): BCAS3 FAT1 HSPA9 RGL3 MCM10 CPT1A DENND4A DNM1 STK3 CCDC62 OFD1 IL17RC SBF2 NOP58 OMA1 DCTN2 NECTIN3 DOP1A FAM13A SCAF11 LRP11 SCAMP1 PCCA SPAG9 CDK14 LTBP3 AKAP13 TRPM7 DHX40 SUDS3 PARP12 NAA15 OLA1 ANKRD13C SNX6 FBXO38 TNPO3 DCBLD2 CHD7 SEC14L1 IDE TRIM37 NOP53 STAU2 NCOA6 HIPK2 STRN PCNX2 PITPNA KIF21A WWC3 UBA2 PAPSS1 SETDB2 AAGAB RNF115 FAM193B ANKRD28 PAPLN LRP6 FEZ2 PHF12 NUP205 PTPN9 AKT3 TAF5L PLAA SLC38A1 ZER1 RCOR1 ITPKC NDC1 HIF1A AP4S1 NXN IMMT NAV3 PAWR TTC8 LRCH3 GRB10 CNOT10 STOX2 ARID4A ZFHX3 SCN8A MRPL27 PARD3 CHAF1A SH3KBP1 RARS1 RYR1 SDK1 FANCL SREBF2 ACBD6 GMDS AGFG1 TIAM2 ATXN2 HECTD2 KIF13A UTRN SIL1 TNFRSF21 ARHGAP12 CCZ1 LARP4B UBR5 MRC2 PHF20L1 TSLIG1 RC3H1 PDCD11 AOPEP CCDC125 CTPS2 MGST2 KDM4C CD2AP ZCCHC2 PPP1R12A CTNNBIP1 MLLT10 ZCCHC7 TRIM35 PDGFA CEP295 PIK3C2A SRR TMEM138 PICALM PALB2 MEIS3 VMP1 FBXO21 BRD10 GET4 MAP3K21 HAUS6 DLAT MKLN1 SH3RF1 ERICH6 RALGPS1 RAD50 ARID2 ARHGEF7 SEC23B FANCC VAPA HAT1 NAPB MTHFD2L RIPK1 CBLB RIF1 PHF3 GFPT2 BTBD10 GIGYF1 MYO9B IQCK PDLIM5 XPO5 TMX1 CSNK1G1 SETX LPAR1 AURKB SPECC1 TBCK CYP2S1 TM9SF3 FAM216A ZBTB44 CNKSR3 WDR62 MARCHF7 DIAPH2 CHFR KHDC4 NID2 TMCC1 SCAPER SEC31A RAB6A VPS50 MCM3AP ANKS6 PPP1CB PI4KB RANBP9 SMARCC2 VPS37A HIVEP3 EPS15L1 ASB6 CNOT1 KANK2 ARHGEF2 ERCC2 CCDC14 RNASEH2B GRHPR UTP20 EVPL ASH1L UACA SHLD2 LSM14A TBC1D4 DCAF12 DDX3Y TCF20 DNMT1 TSC1 WWP2 PCM1 EEF2K SIPA1L3 CDYL ANKRD12 KMT2C KMT2A FER STRN3 USP3 IFT38 ATRN RAB3GAP2 SLC9D1 TMEM165 NCOR2 LRRC49 KDM1A NPEPPS ADAM32 TAF1 DMC1 PRRG1 KAT6B VPS13C BBX GSR ELMOD2 NSD1 APLF DCAF8 ZFAND6 PPIG TOPBP1 ARHGEF12 XPO1 UBXN7 MGAT5B PUS7 FERMT1 MLXIP SEC13 IFNGR2 EIF3CL MPP1 LRRFIP2 PPIA KYNU DCLK2 EIF3B LRBA TC2N EIF4G2 PLD1 SIMC1 CCDC77 ZKSCAN1 TRAPPC3 MFSD12 RBBP7 RNF10 KIF20B POLA1 FAF1 ATAD2 NDRG3 RBM39 CAMSAP1 GOSR1 DDX11 INO80 ZMYM2 FANCA ABCB10 CYTH1 RAD18 SDC1 ZNF346 KANSL1L SERPINE2 CUL3 DMTN AP3B1 TRIM24 TRAPPC8 IQSEC1 CENPE BAZ2A ARPC1B MED12L CCAR1 ZNG1B TOP2A FAM13B STIP1 TMEM245 TCP11L1 SENP6 PAPPA IARS1 GSTCD IFT74 RUFY1 RAPGEF5 AFTPH CCSER2 PDE8A LDLRAD3 NKIRAS1 NUCB1 SYNE1 THOC2 GOLPH3 MID2 C5 GTF2H1 ZNF766 BANP STK39 UBE2C STAMBP PDHX CBFA2T2 SERINC5 VPS53 REXO4 ILKAP HORMAD1 SLC25A25 UBE2K SLC3A2 ERI3 TLK2 HABP4 URI1 AARS1 CDK5RAP2 PRPF8 MAP3K15 ZNF644 RNF149 EVI5 MLKL RSL1D1 NQO1 ANKMY1 NDE1 TRIM33 VEZT EIF3A MARK4 UCHL1 XRCC5 PHYKPL RELB TAF2 VPS13B ENC1 DIP2A RERE ACTG1 MGA BRWD1 SENP1 MGST3 PDE10A NUP214 UTY ZMYM4 AP4M1 R3HDM1 MTCL2 EXOSC10 ABCB6 ALMS1 EIF2S3 HTT MYO1E SCN9A PRKDC XPO6 ST7 UTP4 ROBO1 ANO10 TRIM28 LHFPL2 BABAM2 KNTC1 CDKAL1 RACGAP1 CYP24A1 ADGRL3 PDS5B ZFX KIF3B ELP5 AGTPBP1 RPA1 PCGF6 TENT4A NR5A2 ABHD2 SNX27 OGA UCHL3 ZNF609 SCLT1 TRAPPC11 ZNG1E CEMIP2 DUSP16 NOTCH2 FAM169A MLH3 CASP2 KIFC3 TENM3 MPHOSPH9 ARHGAP32 BLTP2 PRKRA UBXN2A CDR2 DLGAP5 MTHFD1L ARSG EHMT1 PSMD1 ARHGAP40 AGPS TIMM22 IPO11 ATXN3 WASHC4 REEP4 ESYT2 FHIP2A FAT3 DENND4C BAZ1A SLC11A2 MCRS1 KPNB1 GLCCI1 DDX60L PRICKLE2 WAPL ARNT STT3B INPP4B PARG UBR3 CCDC150 ELF1 DNAJA3 ACACB KANSL1 DHX34 MAP3K9 MIGA1 ATP5F1C RAB11FIP1 LETMD1 ATXN10 EMC1 NUP107 CBY1 NPRL3 CDC42BPA DLG1 SEMA4B MYOF PRDM2 CDC73 SIRT5 MOB3A DLG5 BIRC6 MDN1 DDX6 YEATS2 DENND1B FMNL2 SEPTIN7 MID1 MRPL45 AKTIP PSME3IP1 NCOR1 GOLPH3L UBE2Q2 SIPA1L1 SBNO2 PTPN2 RASGRF2 CPLANE1 SUSD1 NEIL3 SYCE1L HELZ KIAA1549 PHIP MCUB CEP95 TMTC2 BKGD HP1BP3 VPS8 ESPL1 SMCHD1 CERCAM POU2F1 RBM33 SQLE CCNA2 MYO6 UCHL5 PKM MAP3K8 MOB1A FOXK2 ABHD3 ADAM9 GLYR1 RANBP2 TGFB1 STAG1 HDGFL2 SMC3 ARL13B ARHGEF4 BABAM1 SCMH1 SMG1 SYT1 STX17 TP53BP2 CANX RNF34 FCHO2 UBXN4 GLS CDC27 EEA1 LIMD1 MTCL1 SEC24B PSMC4 ZNF236 TET2 HIPK3 TEP1 PHACTR2 ATRX CABLES2 NCOA1 GSPT1 LAMA3 SLC35H1 SLC22A3 SNX25 MAP2K3 TTC3 LAMB1 SIN3A AP1B1 TANC1 DHX29 STK11IP CCDC146 SPG11 AXL PTTG1IP PRKACB DPYSL2 USP14 MED13 ERI2 SSH1 ESCO1 TUT4 FADS1 ARID1A AKAP7 PPP6R1 RNF13 FAM120A EDC3 ARHGEF9 CEACAM16 SMC1A FBXO7 AHI1 MIER1 PTDSS1 ACVR1B TRIP12 NEK11 SCRIB KIF23 MTA3 PCMTD1 RC3H2 COP1 SPIRE1 TULP3 MYO19 SLC38A6 TBC1D31 STIL PFKP TAF6L SLC25A13 CHN1 TTF2 MAD1L1 SIN3B RBM5 GARRE1 ARIH1 NCKAP5 CENPK FGD6 ZNF384 IRF5 HPCAL1 LYRM1 IREB2 PIGN MCM5 BRCA2 MAPK8 ZNF215 TLE4 PCGF5 SMN1 ARHGAP5 ARMC9 ATG10 PAN3 DNAL1 ANKRD44 ALDH3B1 SHROOM3 ZMYND8 OSBPL11 HOMER1 AFDN SYNCRIP MEMO1 GINS1 SEPTIN9 HERC4 PUM2 CCDC134 DDRGK1 WDPCP ATRNL1 NRG1 HPS5 DGKH NUSAP1 GPS2 TBC1D1 COX5A KDM3B GMIP SLC8A1 ZDBF2 SLC4A7 TSPAN14 PDE4D TGFBR3 PRC1 DHTKD1 FBXL13 DCP1A IGDCC4 TRAFD1 CEP164 METTL3 TAB2 TRAPPC2L CAMK1D BAZ1B SNX14 EXOSC1 RBPMS NOLC1 PHC3 SLC9A8 STK38 PKD1 TAOK3 PLPBP RHOBTB3 TMEM209 RNF138 SCRN1 TXNL4B CREBBP TLCD4 RIOK3 RPS6KA6 GDI2 CKAP5 TP53BP1 PIK3CA ERC1 EIF4B LMBRD1 CUL9 CEP350 MCC CHD8 AKR1E2 RBM23 UBE3B ASCC1 HNRNPC GGA3 P4HTM GOLGA5 POGZ SIK1 KLHL2 EIF4G3 TTC27 HPRT1 ATG7 ATP2C1 QSER1 IPO7 PPA2 ABCC4 NQO2 CSE1L GOLM2 NDUFB2 CARF MARS1 ANKRD26 SMAD3 UVSSA ZP3 PPP6R3 CASP8AP2 FANCB MLPH DENND5B AP5Z1 NEK9 ZHX3 AMOTL1 TRIO HROB CCT2 CEP170 BRWD3 GMPS ZNF81 KDM5D FAM117B VWA8 PPP2R5C DCAF6 OGDH POLR2A ZNF444 CLIP1 TTC28 PSMD6 CCDC30 ZWILCH TXLNA SPPL3 MAPK12 EIF2AK1 WWP1 CCT4 CNOT6 RHPN2 GOLGA4 USP34 PEAK1 RESF1 FAM3C THSD7A AP1G2 CCDC9 MAML1 ANAPC7 MAPK9 ANKHD1 KIF27 KIAA0825 ASB7 ANKRD17 AGO3 TNRC6A RDX GPATCH8 DIDO1 KMT2E ARMH3 MAP4K5 CDC25A DOCK5 RNF111 STX1B IFT81 DNAJC3 SMO NBEAL1 ASXL1 ANKAR UNG CARHSP1 WSCD1 EWSR1 SLC37A3 AMD1 RNF145 SMARCA5 SPATS2 LRP5 UNC13B PEX6 NSUN2 E4F1 SUZ12 MAT2B PRKD3 WWC1 MRRF POF1B TMOD3 RNF216 HOOK1 HERC1 FOCAD RALGAPA1 ENDOV TFAP4 NBAS UBR2 PRKCH TJP1 RAB2A USP46 PUM1 CNTNAP3B ANXA4 PLEKHG1 CSNK2A1 DPP8 TTL CHD6 APP ASPH SQSTM1 AGPAT5 SAMM50 PHF14 RPS5 MAPKAPK5 ENO4 RASA1 LPP SUCO FARSA SLC25A24 DCUN1D4 HNRNPK TUBGCP5 ADCY1 PPP1R12B ARL8B TRIM4 UBE3A ACACA BICRAL SKIL SENP5 TRIP11 PLCL2 CSNK1G3 MARVELD2 LIMK1 CCNYL1 DUSP5 TRAPPC10 CLASP1 ZYG11A AMBRA1 NACC2 RNF38 LMAN1 EIF5 CNOT9 RUFY2 HECTD4 LMTK2 EPB41L4A SLAIN2 AHCTF1 SYNE2 MBOAT2 CSGALNACT1 MVB12B CLASRP MAP3K5 ARHGAP26 DPY19L1 PKN2 PTBP3 RRAS2 WIPI1 TNS3 KIF14 FIP1L1 DNAH14 ADPGK SAFB2 NRIP1 ZNF362 TAF4 RNF19B VANGL1 PTPN12 IQCB1 CUL2 VARS2 CPSF3 QKI RGS17 ST6GALNAC6 CLASP2 NTRK3 CGNL1 UGGT1 CACUL1 KIF1B PPP1R9A NAE1 APBB1 RPH3AL PSME3 MAPK8IP3 POFUT3 RASA3 ZNF462 VPS41 CNOT2 AUTS2 IQGAP1 CHSY1 RANGAP1 COX10 EGLN1 AP4E1 PPP3CC AMFR RNFT2 PDS5A CCDC149 MYO9A ZNF532 AFF1 RPGRIP1L USP54 RNF169 ZNFX1 NPHP4 TTBK2 SEL1L3 MMP17 RBM6 CDC25C DNAJC6 IQCE NT5C3B HNRNPM LYST PTGR2 NFX1 MIDEAS YY1AP1 DYNC1LI1 NPL RPS6KC1 GAPVD1 PSEN1 GCN1 RBL2 NFAT5 ITCH TECPR2 TSEN2 NCOA2 BTBD9 LCAT NDUFS4 VPS13A ATP2B4 FRA10AC1 CPSF6 GPT2 OGT HYCC1 LDLR MACROH2A1 FRYL FGFR1OP2 SENP2 QRICH2 ADAM10 UBAP2 CAPRIN1 UGP2 DNAAF5 LRPPRC PPHLN1 SLC35D2 LARP4 MAML3 RREB1 LONP2 DNAJA2 SHOC2 ZNF451 FGD4 CTBP1 ANKRD36C TRAM1 MLLT3 SLX4IP PLEKHA2 EMC2 SARM1 TMEM181 ARPIN-AP3S2 PTPRA SH2D4A FKBP4 SIPA1L2 BARD1 DYNC1H1 CFAP44 SPIDR CEP112 HDAC9 MIA2 GSE1 STXBP3 EVA1A MLLT1 CCDC66 LRCH4 EMSY ZNF354A EYA3 CCZ1B ADAR CTPS1 CEP126 TRRAP SMARCC1 ANKHD1-EIF4EBP3 PRELID2 LRP12 NME7 ZDHHC21 LAMC1 TRPC1 ZFYVE16 LRRC27 DHDDS NEK4 KRT7 VRK2 MAN2A1 ZC3H7B RNPEPL1 ARMC1 ABCC1 PLOD2 TBCD CDCA2 PNPT1 HDAC4 SNX9 ATM PER2 CCNF SULF2 CCDC7 ADGRL2 RAP1B UBP1 ZBTB46 HIP1 ATR GINM1 PHLDB2 RASA2 LIG1 EXOC7 INCENP PATL1 KPNA5 ECPAS NSD2 GIN1 CATSPERE SEPTIN10 DIS3L2 ELF2 CASC3 ATF7IP2 MTUS1 PPM1B DDX10 PRPSAP2 TAX1BP1 UBASH3B SNX13 KRAS HEATR5A FARS2 SP1 SUMF1 ADCY9 DNA2 TRMT61B AGAP1 NCAPD3 VOPP1 XPNPEP3 EP300 TPCN1 MYO10 PTK2 CRELD1 RGPD6 TBC1D14 EIF4E3 EIF3H TP53I13 ADAMTS6 MELK TDRD3 CELSR1 VPS35L ZFAT SAMD4A SIRT3 LCLAT1 TTC39C ARL2BP NDST1 RCAN3 BNC2 STK17A SLC33A1 WIPF2 TMEM87A CLTC NF1 SSH2 NAB1 PRKAR1B RANBP17 C2CD2 POLI PPP4R3A MAMLD1 KRIT1 ENO3 NPAS2 ZBTB11 ZNF608 MGRN1 ZNF510 DROSHA VRK3 FNBP4 GOLGA1 NFKBIB DOCK4 ACTB GFM2 CCDC57 ETV5 P3H4 AQR SPATA6L QRICH1 ARID1B BUD13 FBXL20 REPS1 USP48 EZH1 VCAN RAPGEF6 RSRC1 ANKIB1 PLEKHA6 UBE2G1 HECTD1 JAKMIP3 SLTM IFT88 NSFL1C NIPBL LMF1 SRRM1 CD55 FAM193A PIP5K1C DTWD1 MPP3 ZFHX2 ARFGAP3 ATP9B CCDC18 BUB1 PPFIA1 GOLGB1 NAP1L4 EPHB2 FBXW4 PIKFYVE ARNT2 LRP3 RAB23 MALT1 CCDC88A TRAF3 FBXW7 PCNX1 LPGAT1 NIPSNAP1 ACLY WDR72 PRKCA ZNF407 RALGAPB RBX1 TMEM248 TBCEL MYCBP2 MPDZ MYBL2 EXOC6B PSMA7 CTNNA1 NUP42 MLYCD MTDH FNDC3B HUWE1 CORO1C ABRAXAS1 ARHGAP35 EHBP1 MSH5 XRN2 ZNF841 GFPT1 ITM2B RDH11 METAP2 USP7 RAD51B GPATCH3 CDK13 TKT HIGD2A PACSIN2 CUX1 UIMC1 AP2B1 AGO4 KDM5A BRCA1 STAT3 SLCO1B3 AKAP12 KATNAL1 RAP1GDS1 DTL SPAG16 RAD23B SLC25A16 FTO TPST1 NFATC1 BCAR3 ATP2A2 PTP4A2 SMAD5 RAD54B ABCC3 LACTB2 SCYL2 BMPR1B ICA1L APC CEP192 STAU1 UNKL RPS6KA5 UBE2D2 PTBP2 MCM4 UBQLN1 ZNF638 SLC1A5 GARS1 FKBP8 TASP1 SCFD1 MTREX IBTK UTP18 CCDC91 UGGT2 PPP4R1 GPR35 MAP2K4 CEP128 MAP4K3 FAM185A ZNF516 MBTD1 KIF5B RPRD2 SLC23A2 FNDC3A RRP12 LIG3 SUCLG2 KIF1C HNRNPUL1 CDCA7 ECT2 BPTF ERBIN GABPB1 G3BP1 EXT2 VARS1 RTN4 MZF1 PFKFB4 DGKA ATP10A PITRM1 SF3B4 MINDY3 ATF2 FUT8 PHLPP2 SMG6 ACTR3B MAP3K13 PANK2 NAV2 CALCOCO2 TAMM41 PGAP1 USO1 ATP2B1 SOAT1 FLNA EPS15 DYNC2I1 CHD2 ZNF292 PNN ARID4B SMC4 VAV2 LMBR1 BRD1 NFKB1 AKR1B1 CLNS1A CEP131 R3HCC1L CTCF PPWD1 PLEKHA7 PSD3 ZDHHC4 CBL FAM53B JMJD1C SAFB DKC1 CD46 RASEF SEMA3C SCAF8 USP9Y DDHD1 USP37 PDXK POLQ MDM4 ACVR2A KLHL5 RBBP8 MSRB3 PPARG NUS1 STK33 ARHGEF28 MAP2K1 WDR74 DENND1A LYAR PRMT5 RALY MEIOB MIB1 MASTL CAP2 ZBTB20 CNTN1 DDX17 CTIF TOMM70 MARF1 ZFAND4 ERCC6 ACTR3 DUS1L RCE1 OSBPL9 ABL2 FAM91A1 TMX4 SLF1 DGKE PDIA4 CSPP1 GPATCH2L COCH PPIL4 CREB3L2 GLIS2 MMD ADAMTS16 FHOD3 C20orf96 MET FBXO9 GON4L SREBF1 INVS PIAS1 RINT1 HKDC1 IPO9 ZCCHC8 ATOSA ENPP1 SLAIN1 IST1 GOLM1 INTS8 WDR17 RFX7 SETD3 ACTN4 ZSWIM6 LARP1B RTTN CHD1 EYA4 AATF RBM34 LAMA5 ATXN1 SRGAP1 GALNT10 GALK2 KCTD3 SLIT3 AFG2A DOCK9 AAMP HBS1L PHF20 MMS22L SOS2 MYO15B CNIH4 CDON PLA2G4A GCLM ZNF326 MAN1A2 SGMS1 ZZZ3 UBAP2L AFF4 ENAH ITGAV CIT CEP70 RABGEF1 TMEM116 PTGR1 DNAAF9 ZNF598 ETFA JAG2 ANKRD27 DOCK1 RABEP1 NIBAN2 NNT USP45 NHLRC2 STXBP5 PHF21A SPATS2L SHANK2 SNX5 MPRIP AGBL2 BUD23 MTMR14 NFKB2 TCEA1 PRRC2C CNTLN AADAC BRIP1 YARS1 ERCC6L2 NFATC3 HEATR3 ALDH9A1 SRP72 VPS36 ENGASE TMEM91 E2F3 MYO1C ZBTB35 MTR S100PBP AAAS KTN1 LPIN1 ASAP1 CLIP4 MCCC1 GNAQ MYBBP1A MAD2L1BP ANKRD52 SYNRG PTPRM TNFAIP2 TSC22D4 NBEA AP3D1 PSMD2 ASAP2 EPHB4 NFIC FZR1 TIMMDC1 PTPRK CPPED1 RBM27 VRK1 SDCCAG8 PPP1R21 FNIP1 GLE1 LPCAT1 SH2B3 PRKAA1 ABI2 FRMD8 UQCC1 AFAP1 DCAF1 GLIS3 ATP5F1B WAC ZZEF1 HMG20A CAPRIN2 FN1 HMGCL RASGRP1 PPP2CA SOCS7 BACH1 BROX APLP2 USP25 COL21A1 DICER1 POLD1 USP22 SPG21 RAC1 EDEM3 BDP1 DNM2 TTC13 CRIM1 WDHD1 USP10 MAP7 DGKD DHX8 ARHGAP10 LARP1 HNRNPA1L2 CCNB1 HSPG2 NAPA IGF1R AKT2 DIAPH3 FGGY SFMBT2 CENPH FNBP1 PHKB PRP4K NAP1L1 SMAD2 NUP98 GNB1 NEK1 SANBR TXNRD1
Column: 262_2025_4152_MOESM4_ESM.xls-Input_circularRNA_known-Unnamed_14

Paper: PMC12423385
